Paper: PMC7086276
Gene lists read by software from the paper's tables and supplementary files (Rummagene). Names were converted to human gene symbols, whatever the organism studied; row order is not kept.

Column: etm-19-04-2475.nxml--Gene
Caption: respectively (Fig. 3). The expression levels of genes in the pathway are shown in **Table III**  Expression levels of differentially expressed genes in the canonical signaling pathway ‘inhibition of matrix metalloproteinases’A2MADAM10ADAM12ADAM17HSPG2LRP1MMP2MMP9MMP17MMP11MMP3MMP19MMP13MMP28MMP23BMMP14MMP24MMP8MMP1MMP12MMP15MMP16MMP7MMP25RECKTFPI2TIMP1TIMP2TIMP3TIMP4TSP2
Genes (5): ADAM12, GAPDH, MMP7, TIMP3, TIMP4

Column: etm-19-04-2475.nxml--A_Upregulated
Genes (19): CD19, CHI3L1, CRHR1, CRLF1, CSF3, DAW1, GP5, GPR15, HAS1, HBG1, HMCN2, MMP12, NECTIN4, POSTN, PYHIN1, SEC14L3, SPIC, TMEM59L, TPSB2

Column: etm-19-04-2475.nxml--GeneID
Genes (31): A2M, ADAM10, ADAM12, ADAM17, HSPG2, LRP1, MMP1, MMP11, MMP12, MMP13, MMP14, MMP15, MMP16, MMP17, MMP19, MMP2, MMP23B, MMP24, MMP25, MMP28, MMP3, MMP7, MMP8, MMP9, RECK, TFPI2, THBS2, TIMP1, TIMP2, TIMP3, TIMP4
